Paper: PMC13659025
Source: Rummagene, which extracts columns of genes from supplementary tables. Genes are given as human symbols even where the study used another organism, and not in the table's order.

Column: CBDV-23-e71829-s001.docx-0-Targets
Genes (204): ABCB1, ABCC1, ABCG2, ACHE, ACLY, ADORA1, ADRA2A, ADRA2C, AGTR1, AKR1A1, AKR1B1, AKR1B10, AKR1C2, AKR1C3, AKR1C4, ALOX15, ALOX15B, ALOX5, ALPI, ALPL, APP, AR, ARG1, BACE1, BCL2, CA1, CA12, CA13, CA14, CA2, CA3, CA4, CA5A, CA5B, CA6, CA7, CA9, CBR1, CBS, CD38, CDC25A, CHRM5, CHRNA7, CNR1, CNR2, COMT, CXCL12, CYP19A1, CYP1A2, CYP1B1, CYP2C19, CYP2C8, CYP2C9, CYP3A4, DAPK1, DNMT1, DPP4, DYRK1A, EDNRA, EGFR, ELANE, ELAVL1, ELAVL3, EP300, ERBB2, ESR1, ESR2, F3, FABP2, FABP3, FABP4, FABP5, FASN, FDFT1, FFAR1, FGFR1, FLT1, FNTA, FNTB, FOLH1, FUT4, FUT7, FYN, G6PD, GAA, GABBR1, GABRA1, GABRA2, GABRB2, GABRG2, GLA, GLO1, GPBAR1, GPR35, GRM3, GRM6, HAO1, HCAR2, HDAC9, HIF1A, HSD11B1, HSD11B2, HSD17B3, HSD17B8, HSPD1, HSPE1, IKBKG, IL2, IL5, JUN, KCNH2, KCNK2, KDR, KIT, KLK1, KLK2, LCK, LOX, LPO, MAOA, MAOB, MAPK1, MAPK14, MAPKAPK2, MAPT, MDH2, MET, MIF, MMP1, MMP12, MMP13, MMP14, MMP2, MMP7, MMP8, MMP9, MYOC, NEK6, NEU1, NEU4, NFE2L2, NFKB1, NMUR2, NOS2, NOS3, NOX4, NPC1L1, NQO2, NR0B2, NR1H4, NSD2, NUAK1, P4HB, PDE1B, PDE4D, PDE5A, PDE9A, PGAM1, PGD, PGF, PIK3CA, PIK3CB, PKN1, PLA2G7, POLB, PPARA, PPARD, PRKCA, PRKCD, PRKCE, PTGER2, PTGFR, PTGS1, PTGS2, PTPN1, PTPN11, PYGL, RAD51, RARB, RELA, RPS6KA3, SERPINA6, SHBG, SLC16A7, SLC22A6, SLC37A4, SLC6A2, SNCA, SQLE, SRC, ST3GAL3, STAT1, STAT3, SYK, TAS2R31, TERT, TLR4, TNF, TTR, TYR, UGT2B7, VDR, VEGFA, XDH

Column: CBDV-23-e71829-s001.docx-2-105_common_elements_in_Phyto_TAR_and_PCOS_TAR
Genes (105): ABCC1, ABCG2, ACHE, AGTR1, AKR1C2, AKR1C3, ALPL, APP, AR, ARG1, BCL2, CA2, CA9, CBS, CDC25A, CHRNA7, COMT, CXCL12, CYP19A1, CYP1A2, CYP1B1, CYP2C9, CYP3A4, DNMT1, DPP4, DYRK1A, EDNRA, EGFR, EP300, ERBB2, ESR1, ESR2, F3, FABP3, FABP4, FGFR1, FLT1, FYN, GAA, GABRB2, GABRG2, GLA, HIF1A, HSD11B1, HSD11B2, HSD17B3, HSPD1, IKBKG, IL2, IL5, JUN, KCNH2, KDR, KIT, LCK, LOX, MAOA, MAPK1, MAPK14, MAPT, MET, MIF, MMP1, MMP14, MMP2, MMP7, MMP8, MMP9, NFE2L2, NFKB1, NOS2, NOS3, NR1H4, NSD2, P4HB, PGF, PIK3CA, PIK3CB, PLA2G7, PPARA, PPARD, PRKCA, PTGS1, PTGS2, PTPN1, PTPN11, RARB, RELA, RPS6KA3, SHBG, SLC37A4, SLC6A2, SNCA, SRC, STAT1, STAT3, SYK, TERT, TLR4, TNF, TTR, TYR, VDR, VEGFA, XDH
